Gene lists read by software from the paper's tables and supplementary files (Rummagene). Names were converted to human gene symbols, whatever the organism studied; row order is not kept.

Genes (111): CCND2 CHRDL1 ATP1A2 CDCA8 DACH1 NAALAD2 WNT4 FAM107A FBN2 BCHE MFAP4 SLC7A11 FBXO17 MAP3K6 MPDZ IRS2 IL13RA2 PPP1R1A ISG20 GPSM2 DLK1 PLCB4 C3 CCND1 EPHX3 BEX1 NUPR1 MCUB CCNA1 SUCLA2 NID1 CYTL1 H2AC8 NAP1L2 ZNF813 TUSC3 TENM1 LDLRAP1 FAM169A SYNGR3 PTPRM GRIA2 SDC1 SLC16A2 CDC45 NPL EHF CDH13 KCNJ16 JMJD7 SACS SPINT1 CEP295 GSPT2 NR2E1 VAMP8 CD79B SPRY1 TRAF2 WNT7B ELF3 KRT15 CD52 CLU ALDH3B2 CDKN2B MIA HOXD4 TTC9 RORA ANXA10 FZD2 LALBA SALL1 TFPI2 ARMCX1 PNMA8A SCUBE2 SV2A FZD7 SPARCL1 GPX3 SOX11 AMIGO2 KCTD12 COL2A1 PENK BEX4 HTRA1 DUSP6 EYA2 FRRS1L CEACAM5 NPTX2 AQP3 ASXL3 APOBEC3B ZBTB10 CDKN2C S100A8 MYO6 LIMCH1 PAX2 NKG7 FAM110B IGSF1 FST GPM6A MCM5 IRS1 P2RX7
Column: ABR-13-78.nxml-Table_S1-ID

Genes (10): AQP3 EHF CYTL1 NAP1L2 CDH13 KRT15 PNMA8A ANXA10 SYNGR3 ARMCX1
Column: ABR-13-78.nxml-Table_2-Gene_name

Paper: PMC11542694
